Source: Rummagene, which extracts columns of genes from supplementary tables. Genes are given as human symbols even where the study used another organism, and not in the table's order.

Genes (10): HMGCR DCK VIM FN1 MKI67 SLC29A1 CDH2 LDLR RPL13A PCSK9
Column: mmc1.docx-0-Primer_Pair

Paper: PMC8111319
